Gene lists read by software from the paper's tables and supplementary files (Rummagene). Names were converted to human gene symbols, whatever the organism studied; row order is not kept.

Genes (339): A2M, ABAT, ABCC5, ACOT13, ACP3, ACSS2, ACTR3B, AHNAK, AKR1C2, AKR1C3, AKTIP, ALDH1L2, ALG14, ALKBH8, AMACR, AMMECR1L, ANAPC11, ANKIB1, ANKRD16, ANPEP, ANXA6, AP1S2, APLP2, APOBEC3B, APOBEC3G, ARHGEF40, ARHGEF6, ARL15, ASH1L, ATP5F1D, ATP6V0A2, ATP7A, ATXN7L3, AXIN1, AXL, BAIAP2L2, BCL7A, BCL9, BDH2, BNIP3, C1GALT1C1, CADPS2, CALB2, CAV1, CAVIN1, CAVIN3, CBR3, CCDC59, CCDC77, CD58, CD63, CD96, CDC20, CDCP1, CDK2AP1, CDKN1C, CFAP410, CIAO2B, CISD3, CKB, CLCN5, CLK1, CMC4, CMIP, CNBP, CNST, COA5, COL9A3, COQ4, COX18, COX6A1, CPT1C, CRTC3, CSGALNACT1, CSRP2, CTAGE15, CTNNAL1, CTSB, DDR2, DEPDC7, DGAT1, DNAJC17, DOP1B, DTX2, DUS1L, DUSP23, ECT2, EFR3A, EHD4, ELF2, ELOF1, EMSY, EP300, EPB41L1, EPB41L4B, EPHA2, EPHB3, ESPL1, ETHE1, ETS1, ETV6, EYA1, F11R, FAM107B, FAM120C, FAM20B, FARP1, FAT1, FBN1, FCRLA, FLCN, FMN1, FNTB, FOXM1, FST, FTH1, FTL, FXYD3, GALNT6, GAMT, GAP43, GATB, GBP1, GBP2, GDA, GEMIN7, GEMIN8, GJC1, GLMN, GLRX, GNG4, GNG7, GPNMB, GPX4, GPX7, GRAMD1B, GRAMD2B, GRB10, GSK3B, GSTM2, H2BC11, HAUS3, HBA2, HDIP1, HEATR5A, HEMK2, HLA-DQA2, HMGCS1, HMGN5, HSPA6, HSPB8, IDUA, IER3IP1, INCENP, ING1, ISG20, ITGA1, ITGA4, ITGA6, KANSL3, KRT1, KRT10, KRT2, KRT6A, KRT6B, KRT9, KXD1, L1CAM, LAD1, LASP1, LENG9, LIMCH1, LOXL2, LRRC1, LRRC14, LRRC8D, LSM2, LYPLA2, LYSMD1, MAGEA10, MAP1A, MAP1B, MASTL, MCL1, MED11, MED19, MED26, MIF, MMP14, MRPL18, MT-CO3, MT2A, MTX3, MYCL, MYOF, NANP, NAXD, NCOA2, NEFL, NF2, NGFR, NIT1, NOL4L, NQO1, NRCAM, NRF1, NSD3, ORC1, ORC6, OSBPL2, OSMR, OXSM, PAPSS2, PAXX, PCGF3, PCNX3, PDE3A, PECR, PINX1, PITPNC1, PLA2G4A, PLEKHA4, PLEKHG5, PLK1, PLPP6, PLSCR3, PLXNB1, PMF1, PNMA8A, POGK, POMGNT2, PPP4R3C, PRKAB2, PRKD1, PRRC1, PSAT1, PTAR1, PTP4A1, PTPRF, PTPRS, PXYLP1, RAB20, RAB7B, RACGAP1, RAD23A, RALGAPA1, RASAL1, RDH11, REEP6, RELL1, RIOK3, RNF149, RUFY2, RUNX3, S100A1, S100A16, SALL1, SBNO2, SCOC, SDC2, SDCBP, SDF2, SDR39U1, SDSL, SEC62, SELENOF, SEPTIN5, SERPINA3, SERPINB6, SFRP1, SHISA2, SHOC2, SIAE, SIRPA, SKA3, SKI, SKP2, SLC25A26, SLC25A29, SLC2A1, SLC35B2, SLC3A2, SLC7A1, SLC7A5, SLITRK6, SOD3, SORCS1, SPC24, SPRED1, SPRR2D, SPRY4, SQOR, SS18L1, STING1, STK17A, STMN1, STRA6, STX2, SZT2, TAF1A, TAGLN3, TESC, TGFB1I1, TGM2, THBS1, TIMP1, TM7SF3, TMCO4, TMEM120B, TMEM63B, TNFRSF10A, TNFRSF10B, TNK2, TP53BP2, TP53I11, TPM1, TPM3, TRIM2, TRIM9, TSC22D3, TSPAN6, TUBB2A, UBA7, UBE2L6, UBN1, UCK1, USP10, USP32, VAT1L, VGF, VTN, WIPF1, WWTR1, XPA, ZBTB7A, ZFAND3, ZFP91, ZNF362, ZNF428
Column: ijbsv22p8029s5.xls-Supplementary_Table_3_USP10KO_v-Gene_name

Genes (2171): A2M, A4GALT, AARS1, ABAT, ABCA10, ABCA13, ABCA2, ABCA3, ABCA6, ABCA8, ABCB6, ABCG1, ABHD14A, ABHD2, ABHD8, ABI3BP, ABLIM1, ACAN, ACBD4, ACO1, ACOT11, ACP3, ACSBG1, ACSM3, ACSS2, ACSS3, ACTA2, ACTBL2, ACTR3B, ACTRT3, ADAM12, ADAM19, ADAM23, ADAMTS12, ADAMTS15, ADAMTS16, ADAMTS17, ADAMTS3, ADAMTS4, ADAMTS9, ADARB2, ADAT1, ADCY1, ADGRA2, ADGRE2, ADGRF1, ADGRG1, ADGRG6, ADGRL3, ADI1, ADORA1, ADPRH, AEN, AFAP1L1, AFAP1L2, AFF2, AGMO, AGTR1, AHCYL2, AHNAK2, AHRR, AJM1, AJUBA, AK4, AK5, AK9, AKAP12, AKR1C1, AKR1C2, ALCAM, ALDH1A3, ALDH1L2, ALDH7A1, ALDOC, ALKBH8, ALPK1, ALPP, ALX4, AMACR, AMOTL2, AMPD3, AMPH, AMY2B, ANGPT1, ANGPTL1, ANGPTL4, ANK2, ANK3, ANKFN1, ANKHD1-EIF4EBP3, ANKRA2, ANKRD1, ANKRD18A, ANKRD24, ANKRD30A, ANKRD33B, ANKRD36, ANKRD36B, ANKRD36C, ANKRD37, ANKRD39, ANKRD50, ANKRD61, ANLN, ANO3, ANO4, ANXA1, ANXA11, ANXA6, ANXA9, AOPEP, AP1G1, AP1G2, AP1M2, APIP, APLP1, APLP2, APOBEC3B, APOD, APOL1, APOL6, APOM, AQP1, AQP3, AR, ARC, AREG, ARFGAP3, ARFGEF3, ARHGAP11A, ARHGAP21, ARHGAP24, ARHGAP29, ARHGAP30, ARHGAP9, ARHGDIB, ARHGEF10, ARHGEF10L, ARHGEF11, ARHGEF17, ARHGEF18, ARHGEF26, ARHGEF3, ARHGEF37, ARHGEF4, ARHGEF40, ARID5A, ARK2C, ARL14EPL, ARL6IP1, ARMC2, ARMCX3, ARMCX4, ARPC4-TTLL3, ARRDC1, ARRDC3, ARSA, ARSB, ARSG, ARSJ, ARSL, ART3, ASAP3, ASB2, ASMTL, ASNS, ASPHD1, ASTN1, ATAD2, ATAD5, ATG16L2, ATG4A, ATL1, ATOX1, ATP10A, ATP10B, ATP6V0A4, ATP6V1G2, ATP8A1, ATP8A2, ATP8B3, ATP8B4, ATXN1L, AURKA, AXIN2, AZIN2, B3GALT1, B3GALT5, B3GAT1, B3GNT5, B3GNT7, B4GALNT1, B4GALNT3, B4GALT6, BAIAP3, BAMBI, BARD1, BARX1, BATF2, BAZ2B, BBC3, BBLN, BCAN, BCAR3, BCAT1, BCL11A, BCL2, BCL2A1, BCL2L2-PABPN1, BCL6, BCL7A, BCORL1, BDNF, BEND3, BEX2, BEX4, BFSP1, BGN, BHLHE40, BHLHE41, BICDL1, BIN1, BIRC3, BIVM-ERCC5, BLM, BMAL1, BMAL2, BMERB1, BMP1, BMP2, BMP4, BMP6, BNC2, BNIP3, BOC, BORA, BRCA2, BRINP2, BRIP1, BRME1, BST1, BST2, BTBD19, BTBD3, BTC, BTG1, BUB1B, C10orf143, C10orf90, C14orf132, C15orf62, C16orf86, C18orf32, C18orf54, C1QTNF1, C1R, C1RL, C1S, C1orf198, C1orf226, C20orf204, C3, C3orf18, C3orf52, C5AR1, C5orf58, C5orf63, C6orf141, CA11, CA5B, CA9, CAB39L, CACHD1, CACNA1D, CACNA2D3, CACNB1, CADM3, CADPS2, CALB2, CALCRL, CALML4, CAMK2N2, CAND2, CAP2, CAPN5, CAPS, CARD11, CARD6, CASP2, CASTOR1, CASTOR2, CATSPERE, CAV1, CAVIN1, CBFB, CBLB, CBLN3, CBS, CBX3, CCBE1, CCDC102B, CCDC120, CCDC125, CCDC144A, CCDC149, CCDC15, CCDC171, CCDC184, CCDC186, CCDC74A, CCDC74B, CCDC80, CCL2, CCL20, CCL5, CCN1, CCN2, CCN3, CCNA1, CCNA2, CCNB1, CCNB2, CCND1, CCNDBP1, CCNE2, CCNF, CCT5, CD101, CD151, CD163L1, CD1D, CD22, CD24, CD40, CD55, CD59, CD68, CD70, CD82, CD93, CD99, CDC20, CDC25A, CDC25C, CDC42EP2, CDC42EP3, CDC45, CDC6, CDC7, CDCA2, CDCA3, CDCA7, CDCA7L, CDCA8, CDCP1, CDH13, CDHR1, CDIN1, CDK2, CDKL5, CDKN1A, CDKN1C, CDKN3, CDO1, CDRT4, CDT1, CEACAM1, CEACAM19, CEBPB, CEBPD, CELF2, CELSR2, CELSR3, CEMIP, CEMIP2, CEND1, CENPC, CENPH, CENPK, CENPN, CEP15, CERCAM, CERS1, CFAP20DC, CFAP43, CFAP44, CFAP53, CFAP73, CFAP96, CFDP1, CFI, CHAC1, CHAF1B, CHCHD10, CHD9NB, CHL1, CHMP1A, CHMP4C, CHN1, CHRDL1, CHRM1, CHRNA9, CHRNB2, CHST11, CHST7, CIB2, CIDEC, CILK1, CISH, CITED1, CITED2, CLDN1, CLDN4, CLEC11A, CLIP2, CLIP3, CLMB, CLSPN, CLTRN, CLU, CLVS2, CMPK2, CMTM8, CMTR2, CNIH3, CNRIP1, CNTN1, CNTN5, CNTNAP1, CNTRL, COCH, COL11A2, COL12A1, COL13A1, COL16A1, COL18A1, COL22A1, COL27A1, COL4A1, COL4A4, COL4A5, COL5A1, COL5A3, COL7A1, COL8A1, COL9A2, COL9A3, COLEC12, COLQ, COPZ2, CORO7-PAM16, COTL1, COX20, COX7B2, COXFA4L3, CPA4, CPE, CPEB2, CPNE7, CRACDL, CRADD, CREB5, CREM, CRIM1, CRISPLD1, CRLF1, CRTAC1, CRY1, CRYBG3, CSAG2, CSF1, CSF2, CSGALNACT1, CSMD3, CSRNP1, CSRP2, CT45A2, CT45A6, CT45A8, CT55, CTCF, CTHRC1, CTLA4, CTSA, CTSB, CTSK, CTSL, CTSS, CTU2, CUEDC1, CXADR, CXCL1, CXCL10, CXCL14, CXCL2, CXCL3, CXCL8, CYB5B, CYB5R2, CYBRD1, CYFIP2, CYP1A1, CYP1B1, CYP2E1, CYP2J2, CYP2R1, CYP4V2, CYTH4, DAAM2, DACT1, DACT3, DAP, DBNDD1, DBNDD2, DCBLD2, DCHS1, DCLK1, DCSTAMP, DCUN1D3, DDAH1, DDN, DDR2, DDX19A, DDX19B, DDX28, DDX60, DDX60L, DENND2A, DENND2C, DEPDC1, DEPDC7, DEPTOR, DGCR6, DGKA, DHODH, DHRS2, DHRS3, DHTKD1, DHX38, DHX58, DIAPH2, DIO2, DIRAS1, DISP2, DKK3, DLC1, DLG3, DLG4, DLGAP5, DLX1, DLX2, DNAAF11, DNAH2, DNAJC30, DNAJC4, DNASE2, DNER, DNM3, DNMT3B, DOC2A, DOCK10, DOCK4, DOK7, DORIP1, DPYSL5, DRAM1, DRC4, DSC2, DSC3, DSEL, DSP, DTNA, DTX1, DTX3L, DUS2, DUSP2, DUSP23, DYNLT2B, DYSF, DZIP1L, E2F2, E2F5, E2F8, EBAG9, EBF3, EBI3, ECE1, ECHDC2, ECT2, EDA2R, EDARADD, EDNRA, EFEMP1, EFEMP2, EFNA3, EFR3B, EGLN1, EGR2, EGR3, EHD4, EHF, EIF2AK2, EIF2S3B, ELAPOR2, ELAVL2, ELF3, ELFN1, ELFN2, ELL2, ELMOD1, ELOVL2, ELOVL7, ELP4, EML5, ENC1, ENDOD1, ENKD1, ENO2, ENOX1, ENPP3, ENPP4, EOMES, EPAS1, EPB41L4B, EPHA2, EPHA7, EPHB1, EPHB3, EPHB6, EPHX2, EPM2A, EPS8, EPSTI1, ERFE, ERMP1, ESM1, ESPL1, ETHE1, ETNK2, EVA1C, EXOC3L2, EYA1, F2R, F2RL2, F3, F8, F8A3, FABP6, FAM107B, FAM110B, FAM111B, FAM13C, FAM153A, FAM162A, FAM178B, FAM186B, FAM187A, FAM78B, FAM89B, FANCA, FANCB, FAP, FAR2, FAS, FAT1, FAT4, FAXC, FAXDC2, FBLL1, FBLN1, FBLN5, FBXL7, FBXO10, FBXO16, FBXO32, FCGR2A, FCGR2B, FCRLA, FDCSP, FEM1C, FERMT1, FEZ1, FGF11, FGF7, FGFBP2, FGFR1, FGFRL1, FHIP1A, FHL2, FHOD3, FIBCD1, FIG4, FKBP9, FLNB, FLRT2, FLRT3, FLT1, FLT3LG, FLVCR2, FNDC10, FNDC3B, FOLH1, FOXC1, FOXD3, FOXF1, FOXN3, FOXO3, FRAS1, FREM1, FRG2, FRY, FST, FSTL3, FTCDNL1, FUCA1, FURIN, FYB1, FZD4, G2E3, GAB2, GAB3, GABARAPL1, GABRA2, GABRB3, GABRG3, GAD1, GAGE1, GAGE2A, GAK, GAL, GALC, GALK1, GALNT12, GALNT18, GALNT4, GALNT5, GAP43, GARNL3, GAS1, GAS2L3, GAS6, GATA2, GATA3, GBP1, GBP3, GCSH, GDA, GDF1, GDF15, GDNF, GDPD4, GEM, GFOD1, GFRA1, GHR, GINS1, GINS2, GINS4, GIPR, GLIPR1, GLIS2, GLUD1, GMIP, GMNN, GNAO1, GNG11, GNG7, GOLGA6L4, GOLGA7B, GPC5, GPC6, GPD2, GPR108, GPR137B, GPR153, GPR155, GPR160, GPR19, GPR37, GPR39, GPRC5A, GPRC5B, GPRIN1, GPRIN3, GPSM3, GPT, GPX3, GRAMD2B, GRAMD4, GRB10, GREB1L, GRHL1, GRIA2, GRID2, GRIK2, GRIN2B, GRIP1, GRM8, GRXCR1, GSAP, GSN, H2AC6, H3C14, H3C15, H4C14, H4C15, H4C16, H4C8, HAND2, HAPLN1, HAS2, HBE1, HBEGF, HBG2, HCFC1R1, HCN2, HDAC4, HDAC9, HELZ2, HEPHL1, HERC5, HERC6, HES1, HES2, HES7, HESX1, HEY1, HEY2, HGF, HHAT, HHEX, HHIPL2, HIVEP2, HLA-A, HLA-B, HLA-C, HLA-DOB, HLA-F, HMGA2, HMGB2, HMGB3, HMGN2, HNF4G, HNMT, HNRNPA2B1, HOOK2, HOXA4, HOXD13, HOXD4, HPF1, HRH1, HS3ST1, HS3ST3B1, HS6ST3, HSD17B3, HSFX2, HSP90AA1, HSPA1A, HSPA2, HSPA8, HSPB8, HSPG2, HTRA3, HYAL3, HYI, IAH1, ICAM1, ICAM4, ICAM5, ID1, ID2, ID3, IDH1, IDH2, IDS, IDUA, IER5, IER5L, IFFO2, IFI16, IFI27, IFI27L2, IFI30, IFI44, IFI44L, IFI6, IFIH1, IFIT1, IFIT2, IFIT3, IFIT5, IFITM1, IFITM10, IFNE, IFNLR1, IGFBP3, IGFBP4, IGFBP5, IGFN1, IGSF1, IGSF8, IGSF9, IGSF9B, IKBKE, IKZF2, IL10, IL11, IL12A, IL13RA1, IL15RA, IL16, IL17D, IL17RD, IL17RE, IL18R1, IL19, IL1A, IL1B, IL1RAPL1, IL24, IL32, IL37, IL4R, IL6R, IL7R, ILDR2, IMPA2, INHA, INHBA, INKA2, INSIG2, IRAK1, IRAK2, IRF5, IRF7, IRF9, IRS4, ISG15, ISG20, ISL1, ISLR, ISM1, ISY1-RAB43, ITGA1, ITGA10, ITGA2, ITGA5, ITGA7, ITGA9, ITGAV, ITGAX, ITGB2, ITGB8, ITIH4, ITIH5, ITIH6, ITPKA, ITPR1, JAG1, JAG2, JAM2, JDP2, JHY, JPH1, JUNB, KALRN, KANK2, KARS1, KCNC3, KCNC4, KCNE4, KCNH8, KCNJ2, KCNK1, KCNK5, KCNQ4, KCNS3, KCTD11, KCTD12, KCTD13, KDM4B, KDM5B, KDM6B, KDM7A, KDR, KHDRBS3, KIAA0040, KIAA1549L, KIAA1755, KIF11, KIF15, KIF18B, KIF26B, KIF5A, KIFC1, KIFC2, KIRREL1, KLF2, KLHDC8A, KLHL25, KLHL26, KLHL3, KLHL35, KLHL4, KLRC2, KPNA5, KREMEN2, KRT14, KRT15, KRT23, KRT6A, KRT6B, KRT6C, KRT80, KRT81, KRT9, KSR1, KYNU, L3MBTL1, LAD1, LAMA2, LAMA3, LAMA4, LAMA5, LAMB3, LAMC1, LANCL3, LAP3, LAPTM5, LARGE1, LBR, LCA5, LCA5L, LCAT, LCN2, LCP1, LDB2, LDLRAD3, LDLRAP1, LFNG, LHFPL2, LHFPL6, LHX1, LHX9, LIF, LIMK2, LIMS3, LIN28B, LIPE, LIPT1, LMNA, LMNB1, LMO4, LMTK1, LOC102724428, LOC102724560, LOC128125822, LONRF2, LOXL4, LPAR1, LPAR2, LPAR6, LPL, LPXN, LRAT, LRFN5, LRIG1, LRIG3, LRMDA, LRP1, LRP11, LRRC17, LRRC4B, LRRC4C, LRRC53, LRRC8C, LRRFIP2, LRSAM1, LSAMP, LTBP1, LTBP3, LTBP4, LTBR, LUM, LURAP1L, LY6G5B, LY6K, LYPD1, LYPD3, LYPD6, LZTS1, MAB21L1, MACIR, MAFB, MAFK, MAGEA1, MAGEA10, MAGI2, MAGOHB, MAMLD1, MAMSTR, MAN1C1, MAN2B1, MAN2B2, MANBA, MANSC4, MAOB, MAP10, MAP1B, MAP3K5, MAP6D1, MAP7, MAPK13, MAPK4, MAPRE3, MARCKS, MAST1, MAST3, MAST4, MBNL3, MCC, MCF2L2, MCM10, MCM2, MCM3, MCM4, MCM5, MCM6, MCM7, MDGA1, MDGA2, MDK, MECOM, MEF2C, MEGF10, MEIS2, MEIS3, MELTF, MEOX2, METRNL, MFAP2, MGAT4A, MGAT5B, MGP, MGST1, MICAL3, MID1, MITF, MLH3, MLKL, MLLT11, MLPH, MMP1, MMP11, MMP13, MMP14, MMP24OS, MMP25, MMP9, MN1, MND1, MNS1, MOK, MPHOSPH6, MPND, MPP2, MPP3, MPP4, MPPED2, MR1, MRGPRX3, MRGPRX4, MRPL13, MRPS6, MSH2, MSX2, MT2A, MTHFD2, MTHFSD, MTUS1, MUC1, MUC13, MUC20, MUC7, MVP, MX1, MXRA8, MYBL1, MYBL2, MYO10, MYO15B, MYO5B, MYO5C, MYO7A, MYOF, MYOM3, MYORG, N4BP3, NAAA, NACC2, NADSYN1, NAE1, NALF1, NAMPT, NANOS1, NAP1L3, NAV3, NCALD, NCAM1, NCAM2, NCAPH2, NCSTN, NDRG1, NEBL, NEFL, NEFM, NEIL3, NEO1, NETO1, NEURL1B, NEUROG2, NEXN, NFAM1, NFASC, NFATC1, NFATC2, NFATC3, NFATC4, NFE2, NFE2L3, NFKB1, NFKB2, NFKBIA, NFKBIZ, NGFR, NHSL1, NIBAN1, NIM1K, NINJ1, NIP7, NIPAL1, NIPAL2, NIPAL4, NIT1, NKD1, NLRP2, NMB, NME1-NME2, NME3, NME4, NMNAT2, NMRK1, NNMT, NOB1, NOS1, NOS1AP, NOTCH2, NPAS1, NPDC1, NPIPA5, NPIPB8, NPTX2, NQO1, NR0B1, NR1D1, NR4A1, NR5A2, NREP, NRGN, NRIP1, NRN1, NRP1, NRP2, NRXN2, NRXN3, NSMCE4A, NT5M, NTM, NTN1, NTNG1, NTRK1, NTRK2, NTSR1, NUCKS1, NUDT14, NUDT22, NUP210, NUPR1, NUSAP1, NUTF2, NWD1, NXF2, NXN, NYNRIN, OAS1, OAS2, OAS3, OASL, OCA2, OLFML3, OLIG2, OPHN1, OPN3, OPRD1, OPTN, OR2H2, OR2I1, OR51B4, OR51B5, ORAI3, ORC1, OSBP2, OTUB2, OTULINL, OXGR1, P2RX5, P2RY11, P4HA1, P4HA2, P4HA3, PABPC1L, PABPC4L, PABPC5, PAK3, PALM2AKAP2, PALM3, PAPPA, PAPSS2, PAQR8, PARD3B, PARM1, PARP10, PARP12, PARP14, PARP8, PARP9, PASD1, PAX8, PBK, PBX3, PBXIP1, PCDH10, PCDH15, PCDH17, PCDH18, PCDH7, PCDHA1, PCDHA13, PCDHA3, PCDHA8, PCDHA9, PCDHB2, PCDHGA1, PCDHGA10, PCDHGA12, PCDHGA2, PCDHGA3, PCDHGA5, PCDHGA6, PCDHGA7, PCDHGB1, PCDHGB4, PCDHGB5, PCDHGC3, PCMTD1, PCOLCE, PCOLCE2, PCSK1, PCSK1N, PDCL2, PDE3A, PDE4A, PDE4B, PDE4D, PDE5A, PDE7B, PDE8B, PDE9A, PDGFC, PDGFRL, PDLIM1, PDLIM3, PDLIM4, PDLIM5, PDZD2, PDZRN3, PECAM1, PEDS1-UBE2V1, PEG10, PEG3, PELO, PERM1, PERP, PFKFB4, PGAP6, PGCKA1, PGF, PGPEP1, PHACTR1, PHEX, PHF10, PHF11, PHF19, PHF21B, PHGDH, PHLDA1, PHLDA3, PHLDB1, PHLDB2, PHLDB3, PHLPP1, PI3, PIK3AP1, PIK3CD, PIM2, PIMREG, PINLYP, PINX1, PITPNC1, PKHD1, PKIA, PKIB, PKMYT1, PKN3, PKNOX2, PKP2, PLA2G4A, PLA2G4C, PLA2G7, PLAAT3, PLAC8, PLAT, PLB1, PLCB2, PLCB4, PLD1, PLEKHB1, PLEKHG2, PLEKHG4B, PLEKHG5, PLEKHH1, PLEKHH2, PLEKHN1, PLEKHS1, PLIN4, PLK4, PLOD1, PLPP3, PLPP4, PLPPR4, PLPPR5, PLSCR1, PLXNA3, PLXNB2, PLXNB3, PM20D2, PMEL, PMEPA1, PMF1-BGLAP, PMP22, PNMA2, PNPLA3, PNPLA7, PNPT1, PNRC1, POGLUT3, POLD4, POLE, POLE2, PON2, POPDC1, PORCN, POTEM, PPAN-P2RY11, PPARGC1A, PPEF1, PPFIA4, PPM1E, PPP1R1B, PPP1R3B, PPP2R1B, PPP2R2C, PPP4R3C, PRAF2, PRAG1, PRCP, PRDM1, PRDM5, PRICKLE2, PRIM1, PRIM2, PRKAG2, PRKAR2B, PRKCE, PRKCQ, PRMT7, PROM1, PROSER2, PRR16, PRR4, PRRG4, PRRT2, PRSS12, PRSS23, PRSS33, PRTG, PRUNE2, PSAP, PSAT1, PSCA, PSMD7, PSPN, PSRC1, PTCHD4, PTGES, PTGES3L-AARSD1, PTGFRN, PTGS2, PTN, PTP4A1, PTPN22, PTPRE, PTPRF, PTPRN, PTPRO, PTPRR, PTPRS, PTPRT, PTPRU, PTPRZ1, PTTG1IP, PTX3, PWWP3B, PXDC1, PXDN, PXK, PXYLP1, PYCR1, PYGO1, QKI, QPCT, QPRT, QSOX1, RAB11FIP4, RAB13, RAB20, RAB26, RAB27B, RAB30, RAB31, RAB38, RAB39A, RAB39B, RAB3A, RAB3B, RAB3IL1, RAB43, RAB4B, RAB5B, RAB6C, RABL3, RAD18, RAD51, RAD51AP1, RAD54B, RAD54L, RALGAPA2, RAMP1, RANBP1, RASA2, RASA4B, RASAL1, RASAL2, RASD1, RASD2, RASEF, RASGRP3, RASSF4, RASSF8, RBFOX2, RBFOX3, RBM43, RBM46, RBM47, RBMS3, RCAN1, RCAN2, RCN3, RDH5, REC8, REEP2, RELB, REXO5, RFC2, RFTN1, RFWD3, RFX3, RGL4, RGMA, RGPD4, RGS3, RGS5, RGS7, RHBDF1, RHOB, RHOBTB3, RHOC, RHOJ, RHOU, RHOV, RHPN1, RIGI, RIMS2, RIN2, RIPK4, RMDN2, RNASE4, RNASEH2A, RNASEK, RNASET2, RND3, RNF125, RNF128, RNF144A, RNF144B, RNF152, RNF19A, RNF19B, RNF215, RNF224, RNF43, ROM1, RORA, RORB, RPP40, RPRM, RPS10-NUDT3, RPUSD3, RRAS, RRM2B, RSAD2, RSPH3, RTN4RL2, RTP4, RUBCNL, RUMY1, RUMY3, RUMY4, RUNX3, RYR2, S100A1, S100A13, S100A16, S100A3, S100A4, S1PR3, S1PR4, SACK1D, SACK1H, SALL1, SAMD11, SAMD5, SAMD9, SAMD9L, SAMHD1, SAT1, SAXO3, SCARA5, SCARB1, SCARF2, SCCPDH, SCHIP1, SCML2, SCN8A, SCUBE3, SDC2, SDC3, SDC4, SDCBP2, SEC14L2, SEC14L4, SEC31B, SECTM1, SEL1L3, SELENOM, SELL, SEMA3B, SEMA3C, SEMA3E, SEMA3G, SEMA4B, SEMA5A, SEMA6A, SEMA6B, SEMA6D, SEPHS1, SEPTIN5, SERPINA1, SERPINA3, SERPINA5, SERPINA6, SERPINB2, SERPINB8, SERPIND1, SERPINE1, SERPINF1, SERPINI1, SERTAD1, SERTAD4, SESN1, SESN3, SEZ6L2, SF3B3, SFMBT1, SGCD, SGCE, SGK3, SGMS1, SGO1, SH2D1B, SH2D2A, SHC3, SHC4, SHE, SHF, SHISA2, SHISAL1, SHROOM3, SHTN1, SIDT2, SIK1, SIMC1, SIPA1L2, SIRPB1, SKA3, SKIL, SKP2, SLAMF9, SLC12A4, SLC12A7, SLC12A8, SLC14A1, SLC15A1, SLC16A3, SLC16A6, SLC16A7, SLC17A5, SLC18A1, SLC1A1, SLC1A3, SLC22A4, SLC24A2, SLC24A3, SLC25A28, SLC25A29, SLC25A37, SLC25A45, SLC26A2, SLC26A4, SLC29A1, SLC29A4, SLC2A13, SLC2A6, SLC30A2, SLC35D2, SLC38A3, SLC39A11, SLC39A6, SLC41A2, SLC44A3, SLC45A2, SLC46A1, SLC49A3, SLC4A8, SLC50A1, SLC5A12, SLC5A3, SLC6A8, SLC7A6OS, SLC7A8, SLC8A1, SLC9A7, SLC9A9, SLFN11, SLFN12, SLFN13, SLFNL1, SLIT3, SLITRK6, SMAD7, SMAD9, SMARCA1, SMIM3, SMOC1, SMPD1, SMPD3, SMPX, SMYD1, SNAI2, SNAP25, SNED1, SNRPA1, SNTB2, SNX10, SNX24, SOCS5, SOD3, SORBS1, SORBS2, SORL1, SORT1, SOWAHA, SOX11, SP100, SP110, SP140, SPAG1, SPAG4, SPARC, SPATA33, SPATA7, SPC25, SPHK1, SPINT1, SPOCD1, SPOCK1, SPRR2D, SPRY1, SPRY3, SPSB2, SPSB4, SPTBN1, SPTLC3, SQOR, SQSTM1, SSC5D, SSH3, SSX2, ST3GAL4, ST3GAL5, ST3GAL6, ST6GAL1, ST6GALNAC6, ST8SIA4, STAC, STAP2, STARD8, STAT1, STAT2, STAT6, STC1, STC2, STEAP2, STEAP3, STIL, STIM2, STK17A, STK17B, STK31, STK32B, STK39, STMN1, STMN3, STON1, STON2, STRA6, STX11, STX1A, STXBP6, SUCLG2, SULF1, SULT1B1, SUMF1, SURF1, SUSD2, SVIL, SYNGR3, SYNM, SYNPO, SYP, SYT11, SYTL2, TAC1, TAFA2, TAFA3, TAGLN, TAGLN3, TANGO6, TAPBP, TARS3, TBC1D10A, TBC1D19, TBC1D31, TBC1D3G, TBC1D3H, TBC1D3L, TBC1D4, TBC1D8B, TBKBP1, TBL1X, TBX19, TBX2, TCEAL3, TCEANC, TCF19, TCF7, TCF7L1, TCF7L2, TCN1, TCP11L2, TDRD5, TDRP, TEAD2, TEAD4, TEDC2, TENM2, TERT, TESC, TFAP2A, TFAP2C, TFEB, TFF2, TFPI, TFPI2, TGFA, TGFB1, TGFB2, TGFBI, TGFBR3, THBS1, THBS2, THOC3, THRB, THSD1, THTPA, TIAM1, TIMM17B, TIMP1, TINAGL1, TINCR, TIPIN, TK1, TLCD1, TLCD2, TLE1, TLL2, TLR3, TLR4, TMCC2, TMED6, TMEFF1, TMEM117, TMEM132A, TMEM134, TMEM143, TMEM150A, TMEM158, TMEM163, TMEM170A, TMEM178B, TMEM184A, TMEM185A, TMEM200B, TMEM237, TMEM255A, TMEM255B, TMEM38A, TMEM45A, TMEM47, TMEM50B, TMEM51, TMEM59L, TMOD1, TMPRSS15, TMSB15B, TNFAIP2, TNFAIP3, TNFAIP8, TNFRSF10B, TNFRSF11B, TNFRSF19, TNFRSF1A, TNFRSF25, TNFRSF9, TNFSF14, TNFSF4, TNFSF9, TNIP1, TNS3, TNXB, TOMM6, TP53INP1, TP53INP2, TP53TG3, TP53TG3D, TPM1, TPPP, TPTEP2-CSNK1E, TPX2, TRABD2A, TRAF1, TRANK1, TRAPPC2L, TRDMT1, TRERF1, TREX1, TREX2, TRIM14, TRIM21, TRIM25, TRIM38, TRIM47, TRIM5, TRIM51, TRIM59, TRIM62, TRIM68, TRIM69, TRIM9, TRMT9B, TRNP1, TRPM8, TRPT1, TRPV4, TSC22D1, TSEN15, TSHZ1, TSHZ2, TSKU, TSNAXIP1, TSPAN10, TSPAN12, TSPYL2, TTC13, TTC39C, TTR, TTYH3, TUB, TUBB4B, TVP23C, TXNL4B, TYMS, UAP1L1, UBA7, UBASH3B, UBD, UCN2, UCP2, UGT2B7, UGT8, UHRF1, ULK2, UNC13A, UNC13D, UNC5B, UNC5C, UNC5D, UNC80, UNG, UPK3BL1, USP11, USP18, USP43, USP53, UTP4, VAC14, VANGL2, VASH2, VAT1L, VAV3, VAX1, VCAN, VDR, VEGFB, VEGFC, VGF, VIPR1, VLDLR, VMP1, VSIR, VSNL1, VWA5A, VWDE, WDFY2, WDHD1, WDR72, WDR76, WFDC3, WFS1, WIPI1, WNK4, WNT10B, WNT3, WNT5A, WNT9A, WSCD1, WWC1, WWOX, WWP2, XAF1, XG, XKR5, XYLT1, YPEL3, ZBED6, ZBTB32, ZBTB38, ZBTB4, ZBTB7A, ZBTB7B, ZBTB8B, ZC3H11A, ZC3H12A, ZC3H12D, ZC3H18, ZCCHC18, ZCCHC2, ZDBF2, ZDHHC11B, ZDHHC7, ZFHX2, ZFP1, ZFP82, ZMAT3, ZNF100, ZNF180, ZNF208, ZNF223, ZNF23, ZNF257, ZNF304, ZNF354B, ZNF354C, ZNF367, ZNF395, ZNF404, ZNF415, ZNF469, ZNF471, ZNF488, ZNF490, ZNF519, ZNF536, ZNF546, ZNF554, ZNF556, ZNF560, ZNF564, ZNF581, ZNF605, ZNF625, ZNF648, ZNF678, ZNF695, ZNF697, ZNF714, ZNF716, ZNF724, ZNF747, ZNF763, ZNF79, ZNF835, ZNF85, ZNF860, ZNF879, ZNG1E, ZP1, ZP4, ZSWIM3, ZSWIM5, ZWINT
Column: ijbsv22p8029s6.xls-Supplementary_Table_4_USP10KO_v-ID

Genes (19): ARPC1B, DDI2, EIF3D, GDPD3, HACD3, HNRNPDL, HRG, IPO5, KAT5, KRT39, LAMB3, NIBAN2, PLIN3, PLS3, PSMD1, RCC2, SFN, SLC25A1, SUPT16H
Column: ijbsv22p8029s7.xlsx-Sheet1-Gene_names

Paper: PMC13618225
